Paper: PMC12710923
Gene lists read by software from the paper's tables and supplementary files (Rummagene). Names were converted to human gene symbols, whatever the organism studied; row order is not kept.

Column: KRNB_22_2440683.nxml-Table_1-RBPs
Genes (6): CD274 HSF1 LIN28A MSI2 PTRH1 YBX1

Column: KRNB_22_2440683.nxml-Table_3-RBPs
Genes (8): ALKBH5 CD274 HYCC1 IGF2BP1 IGF2BP2 IGF2BP3 YTHDF1 YTHDF2
